Paper: PMC7875116
Source: Rummagene, which extracts columns of genes from supplementary tables. Genes are given as human symbols even where the study used another organism, and not in the table's order.

Column: mmc4.xlsx-ROS_markers-Input
Caption: cellular processes such as neurogenesis, cell cycle, and, as a control, ROS regulation (see **Table S3**)  Table S3. Transcription Marker Lists, Related to Figure 4DAn Excel spreadsheet containing hand-curated lists of marker transcripts for several different cell types and functional gene classes
Genes (103): NOX3 UBC NCF1 GPX2 PRDX4 EPX SFTPD PRDX6 NRF1 GPX6 SELENOP FTH1 SIRT2 DUOX1 KRT1 CYBB MPV17 TPO AOX1 SCARA3 APOE MT3 NCF4 PPARGC1A SELENOS STK25 OXR1 TXN CAT OXSR1 RPS27A RAC2 TTN FUS GPX7 PTGS2 PRNP GPX4 PRDX2 NOX4 GPX1 GTF2I SOD1 UBB SRXN1 PPARG PRDX1 MPO GPX3 GPX5 DHCR24 NFE2 SOD3 PXDN SURF1 EPHX2 JUN NFE2L2 CYGB PDLIM1 HSPA1A TXNRD1 MAF CCL5 CYBA GSR LPO C9orf72 ALOX12 TXNRD2 DUSP1 NOS2 GCLC HMOX1 SOD2 MBL2 PREX1 FOXM1 SQSTM1 NUDT1 NQO1 MGST3 RNF7 ATOX1 RAC1 BNIP3 GCLM GSTP1 NCF2 PRDX3 CCS UCP2 GSS MSRA UBA52 GSTZ1 PRDX5 PNKP TARDBP DUOX2 KEAP1 PTGS1 NFE2L1
